Paper: PMC6339527
Gene lists read by software from the paper's tables and supplementary files (Rummagene). Names were converted to human gene symbols, whatever the organism studied; row order is not kept.

Column: NIHMS1509067-supplement-Sup_Table_2.xls-atac_down_homer_annotated-Unnamed_14
Caption: RWPE1;SCHLAP1 cells 10. We identified 273 and 3167 sites that open and close respectively (**Supplementary Table 2**)
Genes (1739): NACA, SCIN, SNX3, BACC1, CD47, NOD2, S100A11, SLC2A1, SPAG7, TNFAIP1, ZNF281, DOLPP1, ARRDC1, RNF31, IPO13, TSNAXIP1, RAD54L, PCMT1, GALNT12, MRPS18B, VWA7, ITPRIP, ALDH1A3, SCAMP1, XPA, LAMA3, TMEM87B, SFTPD, PI4KB, ARSI, HNRNPL, TRAF2, MRPS18A, C1orf50, CRTC2, RNF181, LTAP1, P2RY2, PRADC1, CAPG, DGAT1, TMCO6, SIX5, TUT1, ATG2A, EIF4G2, FAT2, TCP11L1, SLC25A44, ZSWIM4, SBK1, EEFSEC, CDKN2AIP, LRRFIP1, RMC1, OIT3, SAPCD2, IGFN1, ZNF333, HMG20B, PDE4C, IRF2BPL, RNPEP, FKBPL, SVIL, PAFAH1B3, SIRT2, IL3, WDR33, ANKRD9, SLC23A1, FN3KRP, METTL3, YIF1B, MRPL55, UBE2H, JUNB, SPMAP2L, RNH1, ATP2C1, TBL1XR1, RGS3, FAM78A, COPS9, AHCYL2, ZNF513, SEC14L5, CLNS1A, TFRC, SMIM29, PLEKHH2, MATCAP1, CYB561D1, EAPP, HEXB, A2ML1, CDCA4, JUP, ARHGAP27, OLFML2A, ZNF500, NSMF, EPHB3, BICDL1, CUTA, FGFBP3, PSEN2, MRNIP, PHF12, HSP90AB1, BOD1, CLTB, INAVA, DHDDS, PRR14, IFT54, TLE6, SPOP, SHOC1, ANKHD1, VEGFC, UBAP2, CASZ1, LHX9, TBC1D9B, LAX1, DDA1, RPL8, CYP27C1, GLI4, ARF1, LY9, TMED4, DLG1, CIITA, BLOC1S2, RAD52, PPME1, RNF223, GSK3A, BORCS6, UBA52, PPTC7, KCTD15, PCDH1, NGRN, OR10AD1, LMBR1, ANAPC15, MC5R, INAFM1, ESRP2, MCU, WWC3, PROCA1, AQP3, SLC22A16, MGAT5B, BARX2, HDAC6, PHPT1, COMMD5, CD82, PAPSS2, PSMD3, KMT2D, CUEDC2, STAT2, FLYWCH2, KRT80, METTL13, CAPNS1, XTBD1, BANP, TSPAN15, CELSR2, SNN, SH3GLB2, HPD, METTL21A, PGBD4, GRIN1, GPR146, CDH15, DCTPP1, SLC25A42, IL1RN, RPP25L, TAP2, NFE2L1, SSPN, CLK1, CHST11, FAM20B, H2BC5, CDK5R2, OTOS, TBC1D25, NDUFS8, ZNF48, GRHPR, MEF2A, CEP20, TRMT61B, BNIP5, UBALD2, PPP1R15B, ZNF823, GALE, RELT, POC1A, B2M, HACD2, MYL10, RAPGEF4, RAPGEFL1, WEE1, SLC27A1, CACNB3, MRPS2, PLEKHG3, DCP2, OPTC, TXNDC11, SRP9, HSPA6, PSKH1, TFDP2, TPPP, RRAS, PIAS4, DLX2, CPLX2, FBXO32, FZD8, PIP5K1C, PTPRJ, PTP4A2, PRKAG1, TPI1, OST4, FOXK1, ERCC1, DCAF17, DSTYK, RUVBL2, TRIM28, CALM3, NIBAN2, DDX49, SPTAN1, MAP3K14, PPP1R12C, DDHD2, ATP2A1, COL13A1, GLI3, USP20, EDN2, CHST15, CSNK2B, PCBD2, TIGD1, TEAD4, SEM1, DAB2IP, ANKRD31, SLC37A4, RPAP3, UGDH, DMBX1, XRRA1, CCDC92, DEF6, ZNF444, NAPA, MCM2, DNAAF3, NUCLEOLIN, TNFSF18, GML, STRN, ZNF696, PRR11, EIF4A1, IFNGR1, MUC1, PTK2, KMT5A, GRINA, TSLP, KHK, TIMM44, SH2D3C, AZIN1, KMT2A, SET, COQ4, EIF2B4, MYL6B, RBM14-RBM4, CTCF, LPCAT3, INMT, SLC35E1, NSD2, CDC42, NKD2, E2F8, KLF6, EIF2B2, TLN1, CEBPD, PSAT1, KLHDC3, HES1, MRPS17, IRF1, EIF4B, ACSF2, GPR39, SIAH1, SHLD2, UBE2Q1, AXIN1, PAQR4, DNMT3A, ASXL2, BAZ2A, USP54, YIF1A, NME1, KIF20B, BCL10, ZNF526, B4GALT1, NFE2, CORO1C, JUND, ENGASE, NEURL1B, CRYBG2, PRR3, SFXN3, TGFBI, PLEKHH3, ABHD5, LPIN2, LDB3, TRIM52, TMEM87A, LMX1B, ADM, RPRD2, MAD2L1BP, GRHL2, ARNT, ABHD11, FAT1, MRPL37, CIRBP, ADPRHL1, GPX4, ARHGAP4, ADCK5, TMEM95, SLC22A23, CLIC4, RBPJ, ECE2, CXXC5, STOML1, PCGF5, UBE2I, SLC4A9, CD248, ATP6V0D1, ROGDI, IFT140, PRMT6, RAB40C, ACTB, ATP11A, HABP4, EIF2B3, MDFI, TONSL, GTF2H4, FEM1A, ADAM22, SPINK4, ACLY, CELA3B, HAS1, UBB, PRRC2A, BRD3OS, THEM6, OLFM1, ZRANB1, CAMKK1, CAPZB, SACK1A, ARF6, TFCP2L1, RNF225, ZDHHC22, CENPX, DAXX, GTF2I, TESK1, KIF20A, LAMTOR2, CEBPA, EPB41L4B, HDAC1, MRPL4, PYCR2, ZNF219, YWHAQ, C14orf119, TMED10, ULK1, USP7, S100A16, SERPINB1, ESYT1, ACTL7B, SEMA4B, SEPTIN10, GPT2, DQX1, CDK4, TMEM250, STIP1, SLC22A5, IBA57, MOB1A, HYOU1, IKBKG, PABIR2, PLEKHG4, INPP5A, ZNF3, TESK2, DYNLT2B, RAP1B, NT5M, SPRED2, IRF2BP2, RHOB, DNAJC9, FMNL3, MAP4K4, METTL21C, CDIP1, TMUB2, PTDSS2, SYNC, UBR2, ANGPTL4, FDPS, SLC25A16, FBF1, CLXN, OAT, TPRA1, DBI, CD99L2, MIDEAS, SLC7A8, RHOC, TMEM160, NES, SHC1, ARF4, ETFB, ATXN3, RCE1, IER2, TMEM222, SRRM3, RHOA, FMO1, AKT1S1, DUSP5, SLC25A19, CCDC159, LRCH4, ADGRF1, PPM1E, KYNU, EPS15L1, PSMB5, ENTPD2, IFRD2, C19orf81, DNAJB2, SDF4, MACROD1, LASP1, PRRT2, DNAJC17, IL1B, GPR37L1, CIPC, ARHGEF28, LEO1, FGD2, ENHO, TXNRD1, MYH10, NRM, HSPB3, CLDN4, EGR1, RNF7, REEP6, AGBL5, YY1AP1, MEGF10, SH2D6, TPRN, HSPA9, CACNA1G, CDC25C, MTA2, FBXL19, DDC, GTPBP3, CBX8, CCDC185, ARMH3, PIP5KL1, PTGES, GLS2, CAMK4, NEK2, TEAD1, CYP11A1, ZNF517, MSTO1, ENAH, LIAS, YBX1, KCNIP3, TRMT61A, XPOT, PCK2, FAM170A, CDIPT, IRS2, NR3C1, ANXA2, DDI2, ACBD6, TAF1B, PC, PIK3C2B, CAMK2G, MAP2K3, ZNF653, TMCC2, DPYSL4, PA2G4, VDAC1, DCBLD2, AGPAT1, HINT2, RHBDD2, FMN1, NDUFAF3, ZNF557, C11orf24, PPP1CA, DOK4, KDM4B, ATP2B4, PRR13, C5orf63, CUL1, RPS3A, BCL3, PNKD, METAP2, VKORC1L1, AARS1, ANKRD55, OSBPL11, PRSS8, PWP1, FAM117A, MRPL38, RPS19, HOXA9, MARCHF2, TMED1, SLC45A4, FOSL1, ITGB4, ZXDC, PURB, SHANK2, ZNF837, TAF1C, NUDT2, IFT46, CEBPG, ERBB3, DNPEP, SLC12A9, CDH5, APEX1, MRPL49, UPF2, MAZ, CHST6, LRRFIP2, SYT8, H2AC17, PLA2G4E, CDC27, ZFYVE26, HINFP, DPP9, HLA-E, SPAG9, EGLN2, PDLIM1, ARC, PCSK9, EIF5A, ADRA1B, RRP12, TRIM8, KLHL2, FKBP2, PMVK, ING4, TSPAN14, KLHL7, GID4, RAB3A, SCNN1A, TMBIM6, CIZ1, ST6GALNAC4, RNF169, SLAIN2, SPC24, MBD6, CYP2W1, MAOA, CCDC12, CARHSP1, DNAJB6, GBF1, IYD, RAB8A, SMIM14, VPS4A, PSMA6, KIAA1328, PIN1, RMDN3, EMC9, PDSS2, MFGE8, SNRPA, PLEKHF2, WDR31, PIM1, TIPE1, TET2, AKIRIN2, SEC16A, UNC5B, CYREN, ZNF706, SOCS4, EEF2K, CHD3, IFIT2, TEX48, TERF2IP, SURF4, HDGF, GNAI2, ARRB2, CLINT1, GRN, ACY1, CDK5RAP3, UNC13B, MATN2, XPO1, SLC25A39, GTPBP6, POLR3K, ZNF846, HEBP2, CDHR2, NUFIP1, PTPN12, MYEOV, MRPL51, PDS5A, ABLIM3, CAPN1, ZER1, MMP17, RFX1, MUS81, SLC3A2, HAND1, GPN3, CAMKK2, SP3, NIBAN1, CKB, TXNDC12, MAPK15, PITRM1, RBBP4, CASQ2, ZDHHC23, RPS11, MADD, H2AX, LIG1, CLPB, CDK16, RIC8A, WBP4, SQSTM1, ADAT3, MXI1, CALM1, TRAF4, GPX1, MLN, ARMC5, LIMA1, JARID2, SPRR2F, PAFAH2, ZDHHC24, COPRS, RAB6A, EVPL, UVSSA, TRAPPC2L, AP4M1, SF1, PLVAP, PTMA, PTBP1, BCAR1, TSN, HSPB1, SLC29A2, RASA3, ILF3, USP12, CBX4, ALDH3A2, ETFBKMT, MNT, CINP, CIAO2A, ZFAND3, CD28, XPO6, MALT1, SH3TC1, CA4, BTG2, RHPN1, CCDC177, PRMT5, RXRB, NDST2, TTYH3, METAP1D, FOSL2, HSD17B4, SLC2A8, MMP2, COX14, CD36, SLC35A4, REST, CLRN1, FBXL12, HYAL3, MSH5, SFPQ, PDK2, CDK18, ARAF, ZNF213, ARFGAP2, CIMAP1C, ATP5PD, CDYL, URM1, IARS1, GGCX, ETF1, MARK2, RGL1, PLIN3, MCCC2, CFAP20, SESN3, EPS8L1, PEX19, WNT5B, EIF4E, SFXN5, NR4A1, HHIPL1, STMND1, RALGDS, ZNF768, POLD3, ARHGEF1, RBM25, ATXN7L3, RAB1A, SNX33, CARM1, FIBP, PRTG, DPH7, TBC1D3I, CCDC24, TRIM29, PTGS1, AMFR, TOR1A, CEP131, TOB1, IL37, CCDC174, ALDH3B2, MICALL2, CKAP2L, FOXI3, HYAL1, REPS2, COX8A, GPR20, INTS4, C2CD2L, CALML6, PAF1, KCNK9, SLC22A31, TRIM56, EXOSC2, ANP32E, H2BC26, NOL3, ENSA, PHF7, DBP, CCDC69, IQSEC1, BCL9L, SPSB2, STAU2, FIBCD1, TGM1, BCAP31, H3-3A, TRUB2, LAMB3, PLK2, NREP, PIP4P1, DTL, ARHGEF17, XRCC1, ATP5MC1, PAICS, DDOST, CAPN5, BCL7B, RHCG, INO80B, EIF2B1, IPPK, EEF1A1, CRB2, AMER3, ZBTB7B, HECTD1, PPM1G, PGP, NFATC2IP, ZNF789, ASB7, ABCB6, HECTD2, SEC63, NKD1, YWHAZ, NOL8, BIRC3, UTP14A, LHX2, STOML2, TUBB, DYNC1H1, TMED5, HAUS8, SP1, TAF1, ABCD3, COX5B, PLAAT2, TBC1D8, SYF2, SLC10A3, CNPY2, VSIR, LCN12, ELF3, RBM17, LARP1, ZCCHC8, SRGN, TSPAN2, SWI5, SHB, RPL23A, RAB35, PSMD9, KLF16, INF2, TM4SF4, ASAP2, ESYT2, HEXIM2, MTURN, PPP6R3, DYNLL1, MLF2, OS9, S100A7, ATG101, SAMD4B, SUGP1, AP2A1, CHD8, TRMT112, AAMP, PANK1, FOXJ3, GNB2, STK3, STC2, MRPL34, STARD9, PER1, LFNG, SLC43A3, SMG5, EMP1, ETNK2, EIF4G1, STN1, CRABP2, RPL5, DUSP1, PIMREG, STK38L, SLC25A45, SYPL1, TMOD3, TSEN54, VCPIP1, PNRC1, DAG1, ESM1, TMEM154, SEC24C, GGN, CNOT3, CELF1, CLK2, CTDSP1, BAD, B3GAT3, CIB1, ZNF576, ATP5F1B, ENOSF1, KIF2C, RNF41, NET1, TSKU, RIPK1, CCNE1, HNRNPUL2, DUSP7, CAMSAP1, DNM2, TGFBR1, ATP6V0A2, SCN4B, TULP4, TXNDC8, MAP7D1, MAPK6, ATR, SGPP1, TREX1, CDC6, CCN4, KIFC3, MARF1, ARHGAP1, FASTK, NCBP1, POLR3A, SIM1, TUBE1, FIS1, SLC10A2, VPS29, TIMM17A, RUVBL1, TUT7, EPC1, WNK2, DNASE1L3, TUBB4B, UBE2U, HTR7, ERP29, FAF2, TMEM219, FAM25A, RHOD, WIZ, ZNF627, PRMT1, LPAR5, SKI, ZNF574, VRK3, TOP3A, WNK1, TTLL4, GTPBP10, CMTM4, PLK3, DNMBP, GPBP1, MRPS27, SLK, PRKACA, TUBA1B, GDI2, SNX12, HDGFL2, VAV2, GTF2H5, NOP58, FOXO3, CACFD1, DTD2, VAMP1, TAP1, IPO7, LCN2, EMP2, RPL18A, SSR1, CSRP1, SPDYA, ZBTB43, TOR4A, RPL28, SSH1, RABL6, ZSCAN10, RFWD3, ZMYM2, SDC1, HSPA1B, MBNL1, TXN, UFSP1, RPL13A, RAB1B, KDM2A, HSPA4, LITAF, KCNC3, PUS10, PCDHB1, PSRC1, ORC2, DGKZ, REN, PHF1, ZNF107, MEGF8, LLGL1, TMEM115, SH2B1, CCL28, ULBP1, RAB31, PSMB3, JPH1, CUL7, CDX1, RBM47, FSTL4, CFAP157, CYB5D2, POR, SPATC1, LTBR, ID3, PSME1, SH2D3A, NTAN1, ATP1A1, PROSER3, MFSD2A, SUMO2, ECSIT, RHOU, TMEM256, TRPM7, BRF2, DEPP1, NRBP2, SIN3A, AGFG2, LIMK1, CEP192, CCDC88B, KYAT1, ATXN7L1, FAM156A, IGFBP2, TTC1, RBM4, C15orf62, ELP5, GPI, NLRC5, SZRD1, BRD3, ATOSB, IDH3G, ALDOC, E2F4, SPHK2, SULT2B1, JPT1, KCNK12, TTLL6, GATAD2B, SLC66A1, KLF11, NDE1, GPSM3, LY6D, TPST1, PDPK1, USP5, SDE2, BMF, TUBA1C, MICU1, RINT1, FTH1, GINS2, SPINK5, TRIM45, NCBP3, HIF1AN, FOS, ATP8B3, CRY2, TEAD3, NELFB, VPS26A, ABL1, NAIF1, KIF1B, ROCK2, TNFAIP8, ABTB1, ATP13A2, HPS6, ACSL3, TSACC, ODC1, KLHL26, ZNF764, HNRNPC, PHRF1, SF3B2, CLSTN1, RFC2, DNAJB12, RPEL1, LMBR1L, FLAD1, MYL11, NFKB2, DUSP14, ZNF443, FBXO34, NETO2, IER5, TNK2, ACKR5, SMU1, GSDMA, ZNF648, CTDSPL2, NDUFV1, PCNX3, DDB2, RAB5C, TRIP6, DNAJC21, SARS2, DIAPH1, DENND2C, PPA1, TECR, FBRSL1, ANKLE2, PSAP, TRAPPC6A, NAB1, SIGMAR1, PEMT, BICRAL, CHCHD6, CEP57L1, TRIB2, HSPA8, PPARD, SNX8, LLGL2, LCMT1, RANBP3L, PHF21A, PIF1, ADCY7, BABAM1, GJA3, UBALD1, SLC38A1, GTF3C2, ARL8A, NRDC, ACTL7A, S100A2, TSPAN9, ZBTB37, DPAGT1, IST1, GCDH, ANP32B, NAV1, MRPL24, WDR53, CHD4, ZC3H10, LAPTM4A, TMPRSS13, PRXL2C, RPS6KA5, FRA10AC1, CD55, TPGS1, MED26, NEU1, WDR55, UBE2Z, LRFN3, IL22RA1, NFYB, EIF4H, LYPD3, DKKL1, MYOZ1, RAB11FIP4, UBE2T, SOCS3, ATP11B, ODAD1, TSEN34, OSBPL1A, COG8, DRC3, PCDHGC5, SRF, PPFIA1, MPND, KLHL38, MGAT4B, ZMAT2, PKP3, PRDM11, MTTP, FAM131A, DAPK3, FAM219A, JDP2, SMPD3, FAM222A, EIF5A2, HSPBP1, MTHFD2, NINJ1, ERI3, SESN2, WNT10A, PPP1R18, OGFOD2, ALDOA, SIKE1, GET3, JMJD7, PURA, SERTAD1, PIM2, PAGR1, UGGT1, PTBP3, RNF39, CDK9, DDX46, NUDT5, FTSJ1, LDB1, MCCC1, CCDC71L, KIFC2, SLC16A13, EIF4EBP2, CAND1, OTX1, CCND3, YKT6, STAT3, PCBP2, HOOK3, ACTR1A, USP31, RUBCN, SNAPC2, HSP90AA1, INO80D, CALR, JPT2, EMD, CCDC61, ZFP36L2, ZC3H3, IPO4, CFL1, GATAD2A, CTNNBIP1, OGA, NANOS1, SFR1, MFAP1, SP2, PHLDA3, KCTD11, TMPRSS4, LDLRAD3, MYL6, ZBTB7A, LBR, SLC4A3, FDXR, ELOVL1, SLC35B1, HOXA4, ACVR1B, ST14, KRT8, ACD, TREH, EML6, PSKH2, UQCC5, NLRP1, CPSF7, KLF4, HSPA1L, PET100, RAB5B, SLC16A1, TNNI1, GSTA3, ASB6, CARD19, TEPSIN, CD22, VPS18, HRC, WDR59, ATP6V1D, METTL26, ARHGEF4, TOMM40, ANXA1, RDH13, NUDT8, GARNL3, FOXE1, SPIN1, TOMM40L, LETM1, KDM4A, TMEM41A, TCF19, AGTPBP1, KMT2B, DOCK5, ABCA1, NAB2, EPB41, CCDC83, HIP1, SCFD2, PLXNA2, MAGI3, TRAF3IP2, B9D1, UNG, PSPH, UTP6, DDX23, OCLN, MBD4, ZFP1, CNTROB, DTYMK, NHP2, NUDT16L1, HCN3, QSOX2, STAT6, CALCOCO1, PKP1, CRIP2, MRPL41, STING1, EEF1AKMT2, MEF2D, RNF43, CC2D1B, GALNT10, NEURL3, STAG3, PPIB, RGP1, PPP2CA, ZFP36L1, RHBDF2, OTUD5, NABP2, EIF4EBP3, SYT7, ZMIZ2, TMEM245, PDP2, NMT2, POLR2G, FARP2, NCS1, LSM4, FAM3A, CALML5, PRKCSH, ZHX1, SPINT2, IFFO2, COBL, NUFIP2, PAIP2B, PEX16, FBRS, MAGEF1, GSK3B, ARID3B, IGF1R, NDUFA11, PLXND1, KLF13, PRPSAP2, HES4, MPV17L2, IGF2BP2, RNF168, TCF3, PPFIA4, COX7A1, MB21D2, CIROZ, PEX10, ZNF592, RASSF7, TNRC6C, SMARCD2, CHTOP, KLF3, SLC66A3, FANCG, MLLT1, CNBP, ANAPC2, ZBTB14, RXRA, DDIT4, UGCG, KSR1, ANKDD1A, SGTA, KCNN3, SEC61A1, C1R, PSMC5, NIPA1, RHOV, CIART, PGAM5, FLOT1, STK24, PRCC, GTF2IRD1, EMSY, PLA2G15, IKBKE, HBEGF, GRK6, ATRAID, CYB561, TIMCC, APRT, TSC22D2, WBP1, FLYWCH1, TIGD3, PCDHGC3, EPHA6, ESRRA, RASGRP1, METTL25B, ERVK3-1, ATP6V0C, DEGS2, TNFSF15, NUSAP1, STRBP, DCAF11, NFIL3, DDX5, PDZK1IP1, SSBP2, GALNT18, ZNF563, TNNT2, SLC25A33, PLD1, RUSC1, PCED1B, SPOUT1, UBAP1, POLR3GL, CHPF, BTRC, EEIG1, CCNT1, PSMD2, IZUMO4, HS6ST1, PITPNM1, PROM2, BLVRB, EHF, RHOF, TUFT1, ANKRD12, RGS10, KIAA1191, MGRN1, QRICH1, ATP6V1G2, C6orf89, CYB5D1, PPARGC1B, ERLIN1, SLC9D1, OGFRL1, RAD23B, CS, SLC33A2, TRIM37, TMEM80, TSC22D4, PI4K2A, ALDH8A1, RAB10, FARP1, IFT81, NEMP1, RARG, CBLB, ZNF668, VCL, SLC50A1, KLF10, NTMT1, CDK11A, PLA2G4B, GUK1, ATP2A2, IL24, POMT1, POLM, TEX9, SUPV3L1, SLC25A25, TEP1, TGFA, SLC48A1, AUP1, AKT2, KCNK13, RHEBL1, HLA-A, PERP, LMAN2L, RABL2A, SYAP1, TPM1, ACAD9, DRAP1, CDC123, ANAPC5, WRAP53, TMSB10, ATG16L2, GPBP1L1, CAP1, SPRY4, GOLPH3L, SLC68A1, FNIP2, NUP214, QPCTL, EXOSC6, POLR2I, C1orf210, CASP8, RAB7A, WDTC1, DCAKD, PWWP2B, GCLC, STK32C, IFNA5, ELL, BBLN, BAG3, NAMPT, SOWAHB, BHLHE41, MRPL48, MAPK14, DHODH, CANX, TCF7, CNNM3, SAR1A, ZCWPW1, RFX2, DUSP16, RPS5, EVI5L, POLL, BNIP3, TMEM52, PAM16, TLR5, NEMP2, CYTH2, LMTK2, NUMA1, CYP26B1, COL12A1, DNAJC25, RAB40B, SLC15A4, ILF2, TJP2, RSPRY1, FAM20C, FAM13C, CDH17, CDKN1C, INTS3, TOMM5, HNRNPD, STX5, EEF1G, MIS12, LDHA, KIF11, SERF2, TFDP1, RPTN, IFT25, DENND4A, CEMIP2, HSD11B1L, ZBTB3, KIF7, NOA1, NOLC1, THEM4

Column: NIHMS1509067-supplement-Sup_Table_2.xls-atac_down_homer_annotated-Unnamed_15
Caption: RWPE1;SCHLAP1 cells 10. We identified 273 and 3167 sites that open and close respectively (**Supplementary Table 2**)
Genes (1737): UNC13B, SAR1A, ADRA1B, ARC, POR, ANKHD1, SH2B1, TOR4A, NEK2, SMG5, BLOC1S2, EHF, CCDC159, CPLX2, NEURL3, B4GALT1, CCDC24, KYAT1, CCNT1, ELOVL1, KCNIP3, MRPS17, HNRNPD, LRRFIP2, NHP2, EVI5L, IPPK, GRIN1, DEF6, LPCAT3, KLF4, STAT2, FBRSL1, IFT81, HSPBP1, REPS2, OGA, SWI5, SYNC, ZNF837, OCLN, RXRB, IRF2BP2, PLD1, C2CD2L, TMSB10, YWHAZ, DDX23, UBE2Z, EIF2B1, ACKR5, S100A2, NUDT16L1, TMED1, RUBCN, GALNT18, PAPSS2, CLRN1, SLC25A42, EPC1, SPAG7, MDFI, TFDP2, BCAR1, MUS81, ZBTB43, IQSEC1, PIP5KL1, SOWAHB, KIF20A, DRC3, CNTROB, PDE4C, NTMT1, IRF2BPL, NACA, REST, PUS10, PEX10, FMN1, CLK2, ETFBKMT, ZDHHC24, TXNRD1, CNPY2, E2F4, CHD4, BRF2, BOD1, ZNF513, EEF1AKMT2, POLR3K, FBRS, NFE2L1, TSNAXIP1, VKORC1L1, MLF2, ATP2A2, RNF181, TMEM219, S100A11, WNK2, EIF5A2, LAX1, GPR146, QPCTL, LDHA, LEO1, SLC23A1, HPD, HYOU1, COPRS, UTP14A, CAMK4, SPRED2, GSK3B, CALML6, H2BC5, PKP3, PSMD9, CUL7, CDH5, SVIL, SAMD4B, PCMT1, DPAGT1, GET3, RHOA, EPS8L1, INMT, IGFBP2, ORC2, AUP1, RAB11FIP4, SFXN5, NOLC1, CDC25C, MYEOV, ALDH3A2, NCS1, ETF1, PROM2, SEC16A, POLR2G, RBM47, CYB5D1, COMMD5, ARMC5, MIS12, ZNF888, RPTN, WBP4, TOMM40L, ANAPC5, ANXA1, COBL, LMTK2, ACSL3, CAMK2G, STMND1, DNAJC9, ATP2C1, CBX4, RAB35, CYB561D1, SMPD3, HSP90AB1, HS6ST1, CRIP2, DDOST, ENTPD2, DENND2C, LDLRAD3, METAP2, SHOC1, IL37, WDR31, MALT1, PPP6R3, SMIM14, CDK5R2, IL22RA1, CUEDC2, ATP1A1, ZNF823, TGM1, TRIM37, MYL10, MRPS27, REEP6, IFT25, CORO1C, KCTD11, ANKRD9, CDKN2AIP, KLF10, FOXK1, ATP2A1, NMT2, FAM117A, BCL7B, IL3, MYL11, NIBAN1, PNRC1, DUSP14, MTA2, RBM17, UTP6, GPR39, FKBP2, CSNK2B, CDIP1, CACFD1, RAB1B, PLA2G4B, ACBD6, OSBPL1A, SYT8, DCAF11, EEIG1, TRAF2, FAT1, PET100, SPDYA, NET1, TRAF3IP2, ELP5, JMJD7, ANKRD12, SLC35E1, MAPK6, IGF1R, SLC4A9, RASA3, SNAPC2, MRPS18B, AHCYL2, ZNF107, RUSC1, RGS10, PRDM11, RBM4, LCMT1, PPP1CA, IFT54, EEF2K, TMEM80, LAMA3, NR4A1, FAM156A, BICDL1, ARID3B, SFXN3, HAUS8, ATG16L2, DNM2, DSTYK, LITAF, SEM1, WDR59, ZSCAN10, RNF41, TRIM52, WNT5B, XPO6, ZMYM2, LIG1, PHPT1, BCL9L, HACD2, RAB7A, RGS3, UBALD1, RPL18A, FIBP, UBE2Q1, TEX9, SPAG9, PPM1G, ARF4, METTL21C, RAD52, HPS6, FBXL19, ETFB, CARM1, PPME1, SPOP, RAB6A, ATP6V0A2, EGR1, SLC2A8, STC2, SMARCD2, VPS26A, LHX2, DNPEP, KMT2A, KDM4B, PTPN12, ARHGEF28, BLACAT1, AKT2, TXN, SULT2B1, PABIR2, DPH7, VWA7, TMPRSS4, ZDHHC23, LIAS, PTPRJ, PCGF5, NAMPT, EDN2, CDC123, UNC5B, SEC63, IFIT2, NUFIP1, NDE1, TMEM115, ABHD11, TMEM154, SIX5, CDYL, ZNF333, DCAKD, PRXL2C, MEF2D, FIBCD1, NOD2, GCDH, EIF4E, OTUD5, SLC29A2, WNK1, ALDH1A3, TEAD1, BBLN, LARP1, SRP9, KLF16, VSIR, ABCB6, SH2D3C, ATP5PD, KIFC3, DNASE1L3, S100A7, MAPK14, ZRANB1, TFRC, RAB1A, SH2D6, AKT1S1, DPP9, GGCX, ECE2, CYREN, AMER3, GJA3, SPATC1, PI4K2A, TPI1, TMOD3, ING4, SIRT2, NT5M, JUP, ATXN7L3, LMBR1L, DUSP16, RGL1, SPOUT1, CTCF, GSDMA, OPTC, PGP, ENHO, OTOS, KLF11, FOSL1, PRADC1, ERBB3, GSK3A, DCBLD2, DNAJB12, TPRA1, CCDC12, LTBR, GOLPH3L, PLK3, NRBP2, PCBP2, LLGL1, TET2, STAG3, DAG1, MCM2, NDST2, LMBR1, CRB2, NINJ1, KIF20B, CALCOCO1, UGCG, HIF1AN, BTG2, OS9, MATCAP1, SPTAN1, GNAI2, ATP2B4, RHOV, FMO1, MRPS2, TSEN34, CTNNBIP1, FOXI3, RUVBL2, IL24, JUNB, GALNT10, NUCLEOLIN, SZRD1, CAND1, GUK1, ABHD5, PSAP, VDAC1, ACTB, LFNG, ATRAID, NFKB2, USP12, NOL8, APEX1, TM4SF4, IFRD2, VPS18, ANGPTL4, MAD2L1BP, SLC25A19, PRMT6, EIF4EBP2, NFATC2IP, LPIN2, RASGRP1, GATAD2A, TTC1, ZFP36L2, DNAJC25, ASB7, ATP13A2, LTAP1, HBEGF, RAB5C, SYAP1, DGKZ, ESRRA, METTL3, GTF2H5, CEP192, RPS6KA5, USP7, CAMKK2, FKBPL, CIMAP1C, EIF4EBP3, CAP1, SIN3A, PURB, FEM1A, PSKH2, STAU2, CNBP, ERLIN1, KRT8, EEF1A1, CEBPD, UBE2H, CALM3, COL12A1, DDX49, THEM4, RAB40C, CIZ1, FGFBP3, PDLIM1, AQP3, LIMA1, LAMTOR2, AXIN1, TNK2, AGBL5, PEX19, MTTP, ID3, CD55, HAS1, CDHR2, DENND4A, AGPAT1, SACK1A, GPR20, SET, KIF11, PRKAG1, RIPK1, KIAA1328, SERPINB1, ATXN3, CCL28, CKAP2L, STOML2, HNRNPUL2, ARF6, RAB10, TXNDC12, DNAJB6, ATP11A, ESYT2, SPSB2, DYNLL1, PAF1, AMFR, TEAD3, TGFBI, NDUFAF3, DDA1, RELT, ARL8A, C11orf24, CIB1, DCAF17, PHF21A, PHF7, TAF1B, OLFML2A, RNF223, C14orf119, SEC24C, SCN4B, NEMP2, CHST6, CASQ2, CIAO2A, CCDC174, SLC66A3, BLVRB, CAMKK1, PROSER3, PLXNA2, PEX16, PLVAP, NUMA1, UFSP1, TJP2, GPX1, STRBP, MBD6, SLAIN2, BICRAL, B9D1, DUSP1, RPL8, C1orf50, UBB, CCDC185, QSOX2, CDK18, E2F8, LHX9, SLC25A33, ENSA, CD22, OTX1, RCE1, MLLT1, TBC1D9B, RAPGEFL1, PRRC2A, KCTD15, GINS2, NTAN1, EEF1G, TPPP, NAPA, ERCC1, POLR2I, RMC1, HOOK3, CD36, DTL, HHIPL1, NRDC, DDHD2, PAK6, TIMCC, AP4M1, MSH5, CEP20, CCN4, NELFB, ACLY, HSPA1B, ATP5MC1, NEURL1B, SRGN, MBD4, CHCHD6, CDX1, CMTM4, HECTD2, ATOSB, FLYWCH1, SUMO2, PPM1E, PA2G4, NEMP1, TERF2IP, HEXB, IGFN1, MGAT5B, CALR, KLHL2, CLK1, GPSM3, TUFT1, DNMT3A, RFWD3, RDH13, DYNC1H1, TGFA, VPS4A, ABCD3, SPMAP2L, ARHGEF4, TEPSIN, ELL, ZNF768, TRIM29, CCDC83, FOSL2, C1orf210, IPO7, XRRA1, ZNF48, SNN, TPM1, ERVK3-1, ACTR1A, DNAJC21, NLRP1, ARRB2, SFTPD, AKIRIN2, NIPA1, SLC22A31, ESRP2, TCF3, XPOT, FAM25A, POLM, POLL, EIF2B3, PLAAT2, MRPL48, PGBD4, TESK1, IRS2, SBK1, CAPZB, CENPX, BARX2, CASP8, SDF4, DMBX1, MCCC2, CIROZ, H2BC26, KLF13, RAPGEF4, NR3C1, SNX12, ANAPC2, CACNA1G, C15orf62, DNAJB2, HDGF, SLC66A1, DBP, RNF169, FAM78A, SLC12A9, PLEKHF2, TSC22D4, CEBPG, PPTC7, FN3KRP, SEC61A1, PRSS8, STOML1, LYPD3, SLC4A3, DDX46, CBX8, ZMAT2, ZNF592, CXXC5, INO80B, GPBP1, MARF1, TSC22D2, HLA-E, PKP1, AGFG2, PAGR1, SLC25A25, PSMD2, VRK3, MICALL2, RPL23A, SIM1, FAM13C, TTYH3, LRFN3, PTBP1, FSTL4, HOXA4, PPFIA1, TOR1A, SSR1, ZXDC, TEAD4, ZBTB37, GCLC, MFAP1, ZNF696, OGFRL1, PLIN3, SIAH1, BCAP31, LMX1B, ABTB1, TMUB2, BAZ2A, PIN1, SKI, SLC25A44, DHDDS, TAF1C, PPP1R18, NAB2, PLEKHG4, WDR55, HDGFL2, INAVA, BHLHE41, ZNF653, PTBP3, MAGEF1, GPI, TMEM87A, CCDC71L, CD99L2, MEGF8, CPSF7, CAPNS1, MYH10, ZNF213, METTL13, PHF1, NDUFS8, USP5, DOLPP1, HSPB1, RABL6, VPS29, SPINK5, KCNN3, TTLL6, IFT46, PDPK1, ACTL7B, NLRC5, PIM2, TREH, HSP90AA1, RHOB, CYTH2, CLINT1, C5orf63, ARNT, KRT80, ZNF557, IKBKE, TLN1, CHST15, DOK4, SLC45A4, KMT2B, TUBB4B, BRD3, TSACC, SDC1, GRK6, C19orf81, PER1, LLGL2, ITGB4, EMC9, HSPA8, SH3TC1, SLK, TRIM56, CDIPT, ENOSF1, SHB, KIF2C, ZC3H3, MTURN, SPC24, RGP1, RBPJ, MAPK15, PAQR4, RHOU, HRC, PURA, SLC22A23, TFDP1, CALML5, SFPQ, RRP12, RNF7, TNNI1, EAPP, SLC33A2, VCPIP1, PAICS, NUDT2, SLC35B1, SESN2, RNH1, NGRN, MAOA, IPO13, MAGI3, PHLDA3, ESYT1, MRPS18A, GALE, RHCG, MRPL34, GML, SLC27A1, SMU1, UQCC5, MMP2, WRAP53, ATG101, LAMB3, SOCS3, CHST11, METTL26, CD248, ATP6V1D, CAPN1, SPRR2F, STK3, LETM1, HSPB3, XPO1, ZNF789, LDB1, CKB, TMED4, ZNF627, CLTB, PROCA1, EIF5A, YKT6, NUDT5, UBR2, CCDC88B, FLOT1, RNF39, TNNT2, NUSAP1, MLN, FOS, KCNK9, SIGMAR1, YWHAQ, DKKL1, CEMIP2, PLXND1, FLYWCH2, GTF2I, ABL1, ODAD1, SCFD2, ANKRD55, INAFM1, SSBP2, CLXN, BNIP3, TXNDC11, KHK, ZBTB7B, CDCA4, NSD2, KLF6, ATP6V1G2, SLC9D1, PSMA6, PITPNM1, SYT7, CDK16, OGFOD2, XPA, TSPAN15, SP3, TUBA1C, FANCG, FAM131A, ULK1, INO80D, PRRT2, PIM1, TIMM44, RAB8A, CDC42, ZNF574, GRN, WIZ, RHOC, ZCCHC8, LPAR5, TSPAN2, EPS15L1, LDB3, ACD, ARMH3, COL13A1, CRY2, SLC16A13, NES, KDM4A, FOXE1, GGN, TONSL, ANKLE2, PEMT, ACVR1B, SNRPA, TRPM7, CIRBP, JARID2, MB21D2, MUC1, OLFM1, TCP11L1, PCED1B, DDC, PSEN2, SLC3A2, FAM20B, EMD, HSD11B1L, B3GAT3, GALNT12, ADGRF1, NRM, NKD2, DTYMK, EGLN2, ARHGAP4, NUFIP2, NFIL3, HLA-A, PPA1, NABP2, GTPBP10, TRUB2, PTK2, HTR7, CEP57L1, JPH1, PPP2CA, PRKACA, HINT2, SARS2, RHOF, TNFSF15, TTLL4, ATP5F1B, XTBD1, CNOT3, SLC38A1, PLEKHH3, FOXJ3, ARHGEF17, TUBE1, MAP3K14, CELF1, TNRC6C, TBC1D25, PWWP2B, FLAD1, GTF3C2, RNF31, CCDC61, DRAP1, PI4KB, MCU, CAMSAP1, PPP1R15B, RAP1B, PIP5K1C, AAMP, RAD54L, NUDT8, TSEN54, PRR13, PCDH1, ANKRD31, SLC48A1, TMEM256, LCN2, RAB31, SP2, SUGP1, ZNF219, MRNIP, HES4, IPO4, MMP17, PLEKHH2, OST4, RPL5, IBA57, PANK1, PRMT5, SPINT2, TSPAN9, LCN12, NIBAN2, MRPL4, SRRM3, UGDH, SLC25A39, DAB2IP, HECTD1, FBXO34, RPS19, ACAD9, FTSJ1, MGRN1, GBF1, RALGDS, ENAH, CD47, PSMC5, DEGS2, HAND1, INPP5A, ZNF668, STK24, CEP131, ADCY7, PAFAH2, RAB5B, ALDH8A1, SHLD2, CC2D1B, COG8, PSMB3, TMEM87B, SMIM29, TGFBR1, TRMT61B, TNFSF18, PCDHB1, PHRF1, PRKCSH, SRF, DDIT4, QRICH1, KCNC3, KLHL26, ANP32B, TAF1, PAFAH1B3, IST1, BIRC3, H2AX, MFGE8, KIF1B, RUVBL1, EIF4B, FAM219A, TSPAN14, GPN3, NAB1, VCL, PSME1, ATXN7L1, RAB40B, KDM2A, LBR, IL1RN, CIART, PDS5A, ACY1, SURF4, PCK2, PSPH, DYNLT2B, BRD3OS, P2RY2, TUT1, ROGDI, ZNF764, IFNGR1, PCDHGC5, MSTO1, EPHB3, RABL2A, CYB561, COX14, GDI2, SHC1, IGF2BP2, GPBP1L1, SNX8, SPHK2, RSPRY1, TPST1, ATP6V0C, C6orf89, CYP26B1, TIPE1, UNG, PRR11, IER5, CCNE1, RFX1, ZNF648, LRCH4, MOB1A, DUSP5, PITRM1, DIAPH1, POLR3GL, SH2D3A, CHD8, CD28, MIDEAS, USP31, KCNK13, GRHPR, EXOSC2, BTRC, HNRNPC, UBE2U, RMDN3, WBP1, YBX1, KLHDC3, ANXA2, RNPEP, CDH17, EPB41, YIF1A, SPIN1, TOMM40, SEMA4B, PDK2, WNT10A, SYF2, DDX5, ODC1, FTH1, ACSF2, HYAL3, SCIN, FARP1, TMCC2, ILF3, PAIP2B, STK32C, KIAA1191, MXI1, PRPSAP2, CASZ1, SF3B2, PIP4P1, CNNM3, PMVK, PSMD3, HSPA1L, ZNF281, ZCWPW1, TOP3A, MEGF10, RPS3A, ATG2A, ZBTB7A, CDC6, PCNX3, EPB41L4B, ZNF3, GTF2H4, SERF2, ATR, CLSTN1, TSLP, LMAN2L, CARHSP1, DDI2, TMEM41A, H3-3A, CRYBG2, BORCS6, ADPRHL1, WDR33, PSKH1, ORAI1, FAM3A, GTF2IRD1, SDE2, PRMT1, CBLB, B2M, SGPP1, MARK2, MED26, UBAP2, SLC2A1, DAXX, MPND, KMT2D, OIT3, GTPBP6, CCDC177, RBBP4, FBF1, PPIB, MAP2K3, MFSD2A, MEF2A, NDUFA11, NME1, ST14, FAM170A, ELF3, KLF3, PDZK1IP1, RASSF7, CUTA, CHD3, ZNF517, CSRP1, EIF4G2, IKBKG, JDP2, CRABP2, ZNF706, ST6GALNAC4, VAMP1, TAP2, TOMM5, LRRFIP1, HDAC6, PPARD, ETNK2, TOB1, HYAL1, CAPG, RHOD, PLEKHG3, UBAP1, MACROD1, SLC37A4, ZNF443, INTS3, WDR53, CYP11A1, SLC10A3, SLC22A5, CYP2W1, ZFP36L1, TBC1D3I, HSPA9, PSRC1, TREX1, MTHFD2, FGD2, TRIP6, PTGES, SEC14L5, THEM6, SNX33, RBM14-RBM4, TFCP2L1, UGGT1, PHF12, ZNF576, GPR37L1, TLE6, ADAT3, PRR3, TULP4, PIAS4, GNB2, EVPL, PPARGC1B, RANBP3L, CDKN1C, SHANK2, GPT2, SAPCD2, GRHL2, TLR5, STAT6, LIMK1, RPEL1, GPX4, COQ4, YIF1B, MPV17L2, COPS9, URM1, FAT2, TIGD3, MC5R, ADAM22, SLC43A3, RHBDF2, POLD3, ALDH3B2, SF1, UBE2T, RAD23B, DHODH, NOL3, A2ML1, SLC50A1, H2AC17, ZBTB14, DBI, ARHGAP1, IZUMO4, CUL1, PSAT1, MICU1, CIPC, CELA3B, CIITA, EIF2B2, IYD, ALDOC, KIFC2, SSH1, ZDHHC22, TRIM28, LY9, PTGS1, NETO2, AARS1, NREP, PTMA, ZNF526, TPRN, CLDN4, ERP29, NFYB, SP1, SLC25A16, CTDSPL2, FOXO3, RARG, ATP8B3, SLC22A16, GLI3, DTD2, MBNL1, NFE2, POLR3A, BCL10, ESM1, PTP4A2, CA4, NANOS1, MYOZ1, SLC10A2, CS, MRPL37, TUBB, RNF43, HDAC1, HEBP2, SLC7A8, TMPRSS13, ARSI, ASAP2, PNKD, RPL28, ITPRIP, UPF2, FASTK, POMT1, PCBD2, ROCK2, DLX2, NUP214, ZMIZ2, ANAPC15, CDK4, TRIM8, ZSWIM4, TMEM250, CLNS1A, TMEM52, RFC2, DNAJC17, SLC35A4, EIF4G1, CLPB, CRTC2, BCL3, FZD8, LSM4, PAM16, SESN3, PDSS2, CFAP20, TRMT112, RRAS, SERTAD1, HINFP, PTDSS2, PIMREG, WDTC1, DGAT1, RPP25L, SH3GLB2, HSPA4, PRCC, ZC3H10, ASB6, MRPL24, METTL21A, DCTPP1, CDH15, PLA2G4E, KCNK12, HNRNPL, HES1, EIF4A1, SLC68A1, SNX3, DOCK5, MRPL38, KLHL38, USP54, FDPS, MGAT4B, PPFIA4, CFL1, FBXL12, PRRC2B, EMP1, PCSK9, KIF7, TRMT61A, BANP, CFAP157, SPINK4, FNIP2, BNIP5, MAP4K4, NCBP3, TBL1XR1, AZIN1, CHPF, ZFAND3, DNAAF3, ABLIM3, CD82, TAP1, RIC8A, PGAM5, RNF225, ZER1, YY1AP1, GSTA3, TMEM160, PLA2G15, BAD, JPT1, VEGFC, TCF7, CDK11A, ALDOA, PRR14, GTPBP3, HCN3, GLI4, CCDC69, ZNF846, RFX2, SSPN, ERI3, PDP2, TMED10, ARHGEF1, RPS5, CELSR2, FBXO32, STK38L, ANKDD1A, GARNL3, ZNF444, ANP32E, STIP1, WEE1, TSN, WWC3, LAPTM4A, IER2, ATP11B, KMT5A, RINT1, RHBDD2, ASXL2, REN, UBE2I, TRAPPC6A, CINP, SPRY4, FMNL3, NCBP1, ECSIT, NOA1, UVSSA, EXOSC6, ABCA1, TMCO6, EIF2B4, XRCC1, ZFYVE26, BAG3, FRA10AC1, ARAF, DLG1, ZFP1, RHEBL1, ZHX1, ACTL7A, C1R, CDC27, DEPP1, GATAD2B, FDXR, AGTPBP1, GLS2, CHTOP, CACNB3, NSMF, RPL13A, MRPL41, DPYSL4, MYL6, STX5, EPHA6, PWP1, MRPL51, AP2A1, STARD9, HSPA6, ADM, IDH3G, RPRD2, BMF, BACC1, TUT7, TCF19, ARFGAP2, PCDHGC3, CTDSP1, DUSP7, UBA52, FAM222A, SLC15A4, RAB3A, OAT, TIGD1, DNMBP, COX8A, MCCC1, POC1A, COX7A1, CAPN5, HEXIM2, ZNF500, ARF1, SCNN1A, SLC16A1, S100A16, TRIM45, INF2, PERP, ULBP1, ZNF563, SOCS4, KLHL7, OR10AD1, CDK5RAP3, STRN, NAIF1, METTL25B, IRF1, EMSY, APRT, NOP58, CYB5D2, RXRA, TEP1, MYL6B, TRIB2, ILF2, MAZ, RHPN1, TMED5, HABP4, NKD1, TUBA1B, VAV2, ZBTB3, SFR1, DDB2, CYP27C1, RBM25, DCP2, MATN2, METAP1D, SUPV3L1, MADD, STN1, PIF1, TNFAIP1, PPP1R12C, CALM1, RNF168, FAM20C, BABAM1, ATP6V0D1, TRAPPC2L, ENGASE, FARP2, NEU1, PLK2, HIP1, IFFO2, PC, CLIC4, IFNA5, MRPL55, TESK2, MAP7D1, SCAMP1, FAF2, CCND3, TMEM245, GID4, MRPL49, IL1B, LASP1, CARD19, HMG20B, EML6, OSBPL11, PIK3C2B, IFT140, TMEM95, SYPL1, MNT, TRAF4, IARS1, SGTA, GRINA, EMP2, TIMM17A, TPGS1, ADCK5, DQX1, CCDC92, CANX, ARHGAP27, STING1, DAPK3, NDUFV1, PSMB5, HSD17B4, SIKE1, TMBIM6, FIS1, SQSTM1, TMEM222, PRTG, TNFAIP8, NAV1, LY6D, TSKU, INTS4, TBC1D8, ARRDC1, COX5B, EIF4H, EEFSEC, TXNDC8, NKAIN3, KYNU, KSR1, USP20, CEBPA, UBALD2, RPAP3, RPS11, STAT3, SLC25A45, JUND

Column: NIHMS1509067-supplement-Sup_Table_2.xls-atac_up_homer_annotated-Unnamed_14; NIHMS1509067-supplement-Sup_Table_2.xls-atac_up_homer_annotated-Unnamed_15
Caption: RWPE1;SCHLAP1 cells 10. We identified 273 and 3167 sites that open and close respectively (**Supplementary Table 2**)
Genes (158): MAP2, PDE4D, SLIT3, FGB, RGS17, BMPER, TCP11L2, DIO2, EFNA5, TLE4, LRATD1, USH2A, ARRDC3, OTOL1, TMPRSS11E, FSHB, SYT10, BMP5, NKX1-2, KCNH1, PXDN, MAST4, POFUT3, LNPK, NUP35, CHSY3, DOCK2, DERA, SLC25A46, PCDH7, ADAMTS6, IL13RA2, RGS4, DTWD1, TJP2, GAS1, AFG2A, LRP1B, PTPRZ1, MBNL2, DNAH5, PTPN14, SPOCK3, ATP8B4, NPAS3, PDGFC, RAD51AP2, SPMIP7, FAT4, MINAR2, DKK2, CFAP95, THSD7B, SGCE, TRPM3, PAM, HNF4G, GOT1, DOCK10, GLYATL3, EIF3E, PPP1R12A, NBAS, YIPF5, NEDD4, MCTP1, PRR16, MINDY4, BCAT1, NPFFR2, SLC44A1, KIFAP3, PTPRC, SMIM31, SQOR, GNAT3, HTR1B, ADGRV1, PLD5, SGIP1, ANXA1, MB21D2, ABCA13, ATP10D, MAP2K6, CEP128, MBL2, NIBAN1, OPA1, RPL22L1, PROX1, CTNNA2, ANK3, HHAT, LEPROT, TPD52L1, TLE1, CCNH, CPED1, PDE10A, GASK1B, FEM1C, EDIL3, RGMB, OR1L8, MAN2A1, BRINP3, VAV3, CTSO, PRG4, ALCAM, MTRR, MYT1L, OSTN, NRXN3, BORA, CRB1, ABCA1, PCLO, CDH2, SLC39A10, ZNF212, CDH18, ZFPM2, POU4F3, ETV1, GAP43, ANO3, CTTNBP2, TSPAN5, SSBP2, NUDT12, CADPS, EEF1E1, FAM181B, LRFN5, ACVR1C, RXFP1, GPD2, SERPINE2, GZMK, LRRTM3, PTHLH, TPK1, CNTN1, C6orf118, PRDM9, PKN2, HTR4, B3GALT2, ZBED2, SLC8A1, ADGRL2, ADCY8, NR5A2, KCNV1, NTM, MRPL15
